Gene lists read by software from the paper's tables and supplementary files (Rummagene). Names were converted to human gene symbols, whatever the organism studied; row order is not kept.

Genes (15): MYC RB1 ERBB2 PDGFRA TERT CDK4 AKT3 SMAD4 CCND1 CCNE1 EGFR CCND2 MDM4 NF1 MDM2
Column: srep19649.nxml--Oncogenes
Caption: accurately predict samples exhibiting large-magnitude gene expression changes, over a range of expression thresholds (**Table 1**)  Optimal length and amplitude cutoffs when considered together, for 17 oncogenes and tumor suppressors. Best scores are shown from several tested expression thresholds (see Supplemental Table 2)CDK4ERBB2MDM2MDM4EGFRCCND1CCNE1PDGFRAMYCCCND2AKT3TERTTumor Suppressor GenesCDKN2AaPTENbSMAD4NF1RB1

Paper: PMC4726397
